Paper: PMC11883572
Gene lists read by software from the paper's tables and supplementary files (Rummagene). Names were converted to human gene symbols, whatever the organism studied; row order is not kept.

Column: S1368980025000096sup001.docx-4-Responsive_feeding_style_questions_2023
Genes (8): CRB1, IMPDH1, PDCD2, PRPF31, RHO, RP1, RP2, RP9
